Paper: PMC8151797
Source: Rummagene, which extracts columns of genes from supplementary tables. Genes are given as human symbols even where the study used another organism, and not in the table's order.

Column: cells-10-01141.nxml--Name_of_Condition
Caption: a combination of both glucose and iron, with an addition of tolbutamide (100 μM) (**Table 1**)  Iron and glucose treatment conditionsCtrlC1C2C3C4C5C6C7C8
Genes (6): C2 C3 C4A C5 C6 C7
